Paper: PMC10071246
Source: Rummagene, which extracts columns of genes from supplementary tables. Genes are given as human symbols even where the study used another organism, and not in the table's order.

Column: 41598_2023_31542_MOESM3_ESM.xlsx-Sheet1-Unnamed_0
Caption: Supplementary Table S3
Genes (11): IL2, IL6, IL4, IL5, CXCL1, IL9, IL13, IL3, IL10, IL15, IL7

Column: 41598_2023_Article_31542.nxml--Cytokine
Caption: The elements that explain the severity of the COVID-19 sickness are summarized in Table **7**  The most significant features selected by SHAP Value and LIMEHealthyRANTESTNFIL-9IL-27MIP-1b
Genes (5): IL27, CXCL10, TNF, IL9, CCL5
